Paper: PMC7229915
Gene lists read by software from the paper's tables and supplementary files (Rummagene). Names were converted to human gene symbols, whatever the organism studied; row order is not kept.

Column: mmc3.xlsx-Table_S2A-Table_S2A_ACE2-correlated_transcripts
Caption: et al., 2000, CLDN7 (Farkas et al., 2015), and TJP3 (González-Mariscal et al., 2003) (**Table S2**)  Table S2. GO Term Enrichment Analysis, Related to Figure 4
Genes (207): ABCA13 ABHD2 ADGRF1 AGR2 ALCAM ALDH1A1 ALDH3B2 ALPL ANXA1 ANXA11 APOBEC3A ARFGEF3 ARHGAP32 ARHGDIB ARPC3 ASAH1 ATP10B ATP12A B3GNT3 B3GNT7 B4GALT5 BCAS1 BDKRB2 BICDL2 BSPRY CAPN2 CAPN5 CCDC69 CD24 CDH1 CEACAM5 CEACAM6 CGN CHST6 CHST9 CLDN3 CLDN4 CLDN7 CLIC6 CLINT1 CMPK1 COXFA4L3 CPPED1 CRACDL CRACR2B CREB3L1 CSTB CTNNA1 CTNND1 CTSS CXCL17 CYBA CYP2F1 DAPP1 DEGS2 DHCR24 DHRS9 DLG3 DUOX1 DYNLT1 ENPP4 EPS8L1 ERBB3 ERN2 EZR FAM114A1 FAM3B FAM3D FER1L6 FMO5 FUT2 FUT3 FUT6 GABRP GALNT12 GALNT7 GBP3 GCNT3 GGT6 GK GOLM1 GSN GSTA1 HEBP2 IDH1 IFI27 ISG20 KCNE3 KIF13B KRT23 KRT4 KRT7 KRT8 LCN2 LGALS3 LIPH LMO7 LPCAT4 LRRC4 LYN MACC1 MAL2 MAPK10 MBOAT2 MIA2 MISP MLPH MUC1 MUC15 MUC16 MUC20 MUC4 MVP MX1 MYH14 MYO5B MYO5C NDRG2 NEBL NECTIN4 NHERF1 NHERF2 NQO1 NR2F6 NSF NUCB2 OAS1 OCLN PIGR PLAC8 PLBD1 PLEKHG1 PLEKHS1 PLS1 POF1B PRR15 PRR15L PSCA QSOX1 RAB11A RAB11FIP1 RAB27B RASEF RBM47 RDH10 RIMS1 RRAGD S100P SACK1A SAMD9 SAMHD1 SAT1 SCIN SDCBP2 SELENBP1 SERF2 SERPINB1 SERPINB11 SGMS2 SH3BGRL2 SH3KBP1 SLC16A9 SLC27A2 SLC31A1 SLC35A3 SLC44A4 SLC51A SLC6A14 SLFN5 SLPI SMIM14 SMIM22 SMIM31 SORT1 SPAG1 SPRR3 SRD5A3 SRGAP1 ST14 SYTL2 TCN1 TET2 TJP3 TM7SF2 TM9SF3 TMC5 TMEM125 TMEM238 TMEM45B TMOD3 TMPRSS2 TP53INP2 TRAK1 TRAK2 TSPAN1 TSPAN8 TTC39A TTC9 TXN UCP2 UNC13B UPK1B USP54 VILL VSIG2 WFDC2 ZNF750
